Source: Rummagene, which extracts columns of genes from supplementary tables. Genes are given as human symbols even where the study used another organism, and not in the table's order.

Genes (9): CACNA1G, IL1B, MAD2L1, PRKCG, CDC20, MS4A2, PTEN, VCAM1, TNF
Column: oncoscience-01-0132.nxml--Gene_symbol
Caption: DE exosomal proteins for both cell lines are shown in Tables 7, 8 and **9**  Exosomal HCT-116 DE proteins after Cetuximab treatmentLog of Fold Changes, adjusted p-values, literature data, PubMed ID (PMID), and Exocarta annotations (Ex.An.) are reportedPTENMS4A2IL1BCACNA1GPRKCGVCAM1TNFCDC20MAD2L1

Paper: PMC4278285
